Paper: PMC8047442 (part 2 of 2)
Source: Rummagene, which extracts columns of genes from supplementary tables. Genes are given as human symbols even where the study used another organism, and not in the table's order.

Column: EMBJ-40-e105492-s005.xlsx-Calculator_-_do_not_modify-Nearest_Neighbours_B; EMBJ-40-e105492-s005.xlsx-Replicate_Analysis-Unnamed_2
Caption: to the HIV cluster. We constructed a nearest neighbour predictor tool as above (Table **EV2**)  Table EV2  Click here for additional data file
Genes (76): GYPC, LCK, PTPRS, EMB, RASA2, PDCD6, FYB1, TYK2, ITGA5, SLC38A2, PLXNA1, EFR3A, PECAM1, ITK, CYFIP1, CD2, PRKAA1, CXCR4, RAB35, SELPLG, ADAM10, PTPRA, EHD1, NOTCH2, PLEK, ANXA6, CYFIP2, TBC1D10A, RAB11A, NCKAP1L, ERBIN, INSR, CD82, PI4KA, GNAS, GNAI2, GNB1, RAP1A, GPSM3, SHOC2, JAK1, GNAI3, CFL1, FERMT3, RFTN1, ABI1, APBB1IP, HLA-C, PLEKHA7, AKT2, DCUN1D3, WASF2, LRRC57, PARVG, RAB23, CSK, HLA-B, ELMO2, PLSCR3, ANO6, UTRN, ANXA4, SNAP23, RSU1, CBL, TAOK3, CD81, CD38, MPP2, ANXA11, CD55, GNB2, SKAP1, SLC39A14, GNG10, NCOR2

Column: EMBJ-40-e105492-s005.xlsx-Calculator_-_do_not_modify-Final_shared_output_between_Con_replicates_A_and_B; EMBJ-40-e105492-s005.xlsx-Calculator_-_do_not_modify-Gene_list_lookup; EMBJ-40-e105492-s005.xlsx-Replicate_Analysis-Unnamed_3
Caption: to the HIV cluster. We constructed a nearest neighbour predictor tool as above (Table **EV2**)  Table EV2  Click here for additional data file
Genes (36): CSK, ITGA5, TBC1D10A, AKT2, FYB1, PLEK, ABI1, HLA-B, NOTCH2, CXCR4, PTPRA, ADAM10, CYFIP2, SELPLG, CD82, SLC39A14, SNAP23, PLXNA1, PECAM1, ANO6, RAP1A, ITK, NCKAP1L, SKAP1, CD2, GNB2, EFR3A, CD81, JAK1, RAB23, LCK, WASF2, LRRC57, GNAS, GPSM3, RFTN1

Column: EMBJ-40-e105492-s005.xlsx-Calculator_-_do_not_modify-Nearest_Neighbours_A_1; EMBJ-40-e105492-s005.xlsx-Calculator_-_do_not_modify-Gene_list_for_lookup_1; EMBJ-40-e105492-s005.xlsx-Replicate_Analysis-Unnamed_6
Caption: to the HIV cluster. We constructed a nearest neighbour predictor tool as above (Table **EV2**)  Table EV2  Click here for additional data file
Genes (76): TAOK3, PDCD10, CYSTM1, CD3G, SLC44A1, ECE1, ITGA5, CD2AP, PLCB1, SLC7A1, FAM234A, RAP2B, FYB1, CD47, ITGA4, RAP2C, GNAS, CXCR4, GNG2, CYFIP2, PTPRS, PACSIN2, ULK1, WASF2, SNAP29, LAT, CNP, GPSM3, SIT1, SELPLG, DSG2, LCK, SLC39A6, PLXNA1, ADAM10, PTPRK, CIB1, NOTCH1, LRRC57, SLC29A1, RAB35, DOCK10, LIMS1, CD151, C2CD5, MAP4K4, SVIP, VAV3, FMNL2, PTPRA, PIK3R2, GRB2, STK24, FERMT3, BRK1, THY1, DAG1, STX4, RRAS2, TAOK1, ITGB1, EPB41L2, PTK7, EHD4, CD4, SLC1A4, NCKAP1L, DLG1, GYPC, MBP, SLCO3A1, PARVG, FLVCR1, CD81, TSPAN15, MPP1

Column: EMBJ-40-e105492-s005.xlsx-Calculator_-_do_not_modify-Nearest_Neighbours_B_1; EMBJ-40-e105492-s005.xlsx-Replicate_Analysis-Unnamed_7
Caption: to the HIV cluster. We constructed a nearest neighbour predictor tool as above (Table **EV2**)  Table EV2  Click here for additional data file
Genes (76): FYB1, CARMIL2, PTPRS, CD2AP, PTPRA, CXCR4, PTPRK, CD5, NT5E, TSPAN7, CAB39, SELPLG, SIT1, DOCK11, EHD1, ICAM1, MYADM, SNRPF, SLC29A1, PACSIN2, ITGA5, CD99, MPZL1, CD1B, NIBAN1, MVB12B, RASA2, PLEK, STXBP2, CD82, GLIPR2, FMNL1, SLC44A1, EPB41, PSD4, GNA13, KIRREL1, BRK1, LRRC57, SRGAP2, HLA-B, ZC3HAV1, ANXA2, GYPC, SKAP1, CD81, DOCK10, ANO6, SLC5A3, NCSTN, SVIP, ITGB3, AKT2, CD47, MPP1, CPNE3, RHOF, ATRN, EFR3A, RAP2C, DIP2B, ADAM10, SLC4A7, RFTN1, ANXA6, WASF2, ICAM2, CYFIP2, EPB41L2, CD247, MFGE8, ANXA11, RHOA, VPS28, CD7, SLC38A5

Column: EMBJ-40-e105492-s005.xlsx-Calculator_-_do_not_modify-Final_shared_output_between_HIV_replicates_A_and_B; EMBJ-40-e105492-s005.xlsx-Replicate_Analysis-Unnamed_8
Caption: to the HIV cluster. We constructed a nearest neighbour predictor tool as above (Table **EV2**)  Table EV2  Click here for additional data file
Genes (25): SLC44A1, CD47, SLC29A1, ITGA5, PACSIN2, CD2AP, FYB1, DOCK10, EPB41L2, CXCR4, WASF2, MPP1, PTPRS, BRK1, LRRC57, PTPRA, ADAM10, RAP2C, SELPLG, GYPC, SIT1, CD81, CYFIP2, PTPRK, SVIP

Column: EMBJ-40-e105492-s005.xlsx-Calculator_-_do_not_modify-Final_Output_shared_between_Con_and_HIV_replicates_A_and_B; EMBJ-40-e105492-s005.xlsx-Replicate_Analysis-Unnamed_11
Caption: to the HIV cluster. We constructed a nearest neighbour predictor tool as above (Table **EV2**)  Table EV2  Click here for additional data file
Genes (10): SELPLG, CYFIP2, ADAM10, FYB1, CXCR4, WASF2, CD81, PTPRA, ITGA5, LRRC57

Column: EMBJ-40-e105492-s005.xlsx-Query_nearest_neighbour_pred-Unnamed_3
Caption: to the HIV cluster. We constructed a nearest neighbour predictor tool as above (Table **EV2**)  Table EV2  Click here for additional data file
Genes (982): PEF1, IQGAP2, STK10, TSN, GRK2, PTPRE, LRRC8D, ZNRF2, RAB35, EFHD1, AKT1, MYO1B, FYN, SLC1A3, LRRC8A, SCRIB, TMC6, LRRC8C, MAP4K4, CUTA, TBC1D24, SHOC2, ITGAV, PLXNB1, CD28, RPLP2, CHMP6, ICAM2, GNAI2, APBB1IP, MFGE8, ABR, NCS1, LSM8, PSMB7, CUL5, YWHAH, PI16, SDCBP, ZDHHC5, DGKQ, KIF4A, SCRN3, SOD1, SLC4A4, C2CD5, PPP1CA, DOCK2, CIT, NCKAP1L, BLVRB, SCAMP2, STOM, LIMA1, PPP1R12C, SHCBP1, GSN, GRAP, ARPC4, PI4KA, PXK, ERBIN, LRRC57, OARD1, PFKFB2, H1-2, CNP, SSNA1, PLXNA1, GNA15, ABRACL, CMTM6, RAB2A, CLDND1, ITGA5, CCNYL1, PLS1, NCK1, RAB7A, FAHD2A, ATP8A1, PARD3, STAT2, ZDHHC18, NME7, TRPV2, RAP2A, CD1C, DOCK5, CASKIN2, TUBA4A, CPNE3, CHMP2A, HLA-G, BTN3A3, KIF23, PPP1CB, ABI1, POLR2G, RALA, GSTM3, GAS2, PRKAB1, RAPGEF6, RP2, MYADM, HLA-A, COG5, CYFIP1, SH3GL2, TRAPPC9, TNFAIP8, TSPAN15, CXorf38, CINP, KCTD10, FERMT3, ALDOC, HPCAL1, GCLM, RASSF2, EXOC3, CD1B, PLEK, POMP, RAP1B, ABI2, DCTD, ACAP1, DOCK10, CD99, ARPC2, TUBB8, FIBP, KRIT1, RPL23A, YES1, CHUK, SLA, ABCB6, GNAS, ASMTL, HS2ST1, CD2AP, NCAM1, RGCC, TSG101, ARL3, GNAO1, TYK2, PRKCB, PACSIN3, TMC8, CLIC4, POLR2H, SLC43A3, PLEKHA2, KCNAB2, ATP6V0A1, VAMP5, CENPV, AKT3, DSTN, TLN1, FAM234B, VAV2, RPL24, NDRG2, BROX, TPMT, GAR1, INSR, CACYBP, SKAP1, SLC4A8, PTPRA, RPS6, COMMD4, RAB18, PLCL2, SEMA4A, IPO8, CAMKV, PHLDB3, RAP2B, DNAJC5, IQGAP3, IFNAR2, PDCD10, CIB1, BAZ1B, CNNM2, VPS37B, UBE3B, OSBP, ACYP1, PLCG1, SBF1, NAXD, GNAZ, LRP8, M6PR, UACA, RAB14, STXBP2, PRKCA, SCAMP4, SNRPD3, LAIR1, CD7, PSEN1, ASS1, TAOK2, ARPC1A, HYPK, SLC39A6, RGS19, MINK1, TSPAN14, PLSCR3, ORAI1, DPP10, CDK17, CRACR2A, ARF1, PFN2, SLC4A2, SLC7A5, CD48, EMB, LPXN, DIAPH3, PLEKHO1, PLSCR1, ARHGAP9, TFRC, SYNE2, JAK2, SIRT2, STX11, RAB8A, LIMD2, ARPC1B, PIK3C2B, SLC1A5, SH3KBP1, TOR1A, SLC16A1, PTPRF, PITPNA, PIK3R2, FAM234A, PRKD3, NIBAN1, SNX3, RAB8B, GPSM3, ATP1A1, DOCK7, ISG15, H1-5, RALBP1, TUBAL3, GSK3B, PPP1R16B, MACROH2A1, STXBP1, YWHAZ, UBTD2, SPTBN1, THEMIS, FABP5, COTL1, FLOT2, AHCYL2, TNFAIP3, CADM1, MICALL1, EXOC6, TMEM41A, NRAS, GNB1, AKT2, ATG4B, NCSTN, KRAS, STX7, FBXL20, TMED2, PIP5K1A, STX6, IKBKB, TRAT1, CTDSP1, PACSIN2, SNTB1, TUBB3, GLUL, AASDHPPT, RFTN1, PKN2, PSMB2, DIP2A, SERINC1, CFL1, SCAMP3, IQGAP1, AP1M1, GRB2, CD63, RPS8, MELTF, STX16, CTSG, CEMIP2, SORT1, SLC44A2, NOTCH1, TLNRD1, ARF6, DNPH1, BCR, RPL3, CYRIB, NT5E, STUB1, ISOC1, BIN1, ICAM1, GSTM2, RABGGTB, DNM2, SBF2, JUP, ERVH48-1, ACTN1, CTNNB1, ACTC1, MTMR10, ARL1, VAMP4, RAB3D, ATP1A3, PMVK, SERINC3, ABCC1, SLC30A1, MYH10, ARHGAP27, GRAP2, MBLAC2, RAP2C, ACYP2, PITHD1, SNRPD2, MAP2K4, MGRN1, TYW3, EPB41, TMEM106B, ANXA6, LMNB1, CLIC1, TRIM26, MAP2K2, PALM2AKAP2, EHD4, RELT, SLA2, NADSYN1, BKGD, WASF3, ABCC4, SLC35F2, PTPRK, ILDR2, RABGEF1, MYO1F, GNB2, HINT1, ARL13B, DYNLRB1, ITGA2, RPL27, PRKAA1, EMP3, LRRC8B, CCNB1, SLC4A7, SLC29A1, RPS27A, EXOC6B, PPM1B, GNAI3, SCARB1, RABGAP1L, SNRPD1, PIK3CA, PSMD10, LAMTOR2, CAPN7, NTPCR, ATP6V0A2, VASP, SNRPB, ITGA4, ATP6V1E1, XPNPEP1, CAB39, PCNX3, CBL, TMOD3, ELAPOR2, BSG, PCOLCE2, RSU1, RAB43, CKAP4, EXOC2, RHOH, RICTOR, BTN2A1, LZTR1, ADAM15, RAB5A, LRSAM1, RALB, SLC39A10, RNF149, GNAQ, SMAD1, ARPC5, TSPAN7, LY9, WDR48, VAV1, ATP2B1, SHKBP1, GIPC1, UBXN6, CD151, TRA2A, GLIPR2, SIT1, GLTP, ATP1B3, PECAM1, ANO6, NDRG1, IFIT1, ARHGAP15, CD1D, ARHGAP31, CD3E, RSL1D1, VAV3, GPX4, RHEB, CNN3, ABL2, LNPEP, SVIP, RHOF, PAFAH1B3, NDRG3, GNA13, RAB5C, RPL5, VPS4B, RASAL1, LRRFIP2, CORO7, DOCK9, PDCD6IP, ATP6V1F, PSMG4, APH1A, FBXO6, NPTN, SLC9A1, RPL14, NIBAN2, CTNNA1, FYB1, ENTR1, PTK7, MYO18A, ABI3, CRKL, NCOR2, SLC7A1, NIT1, ENPP1, DAGLB, KLC4, RAB24, JAK1, BOLA1, ENO2, RACGAP1, CC2D1A, CD4, WASF2, PRC1, FMNL2, MAPK9, SLC20A2, GOLGA7, CYFIP2, ACSL4, DOK2, TULP3, NHERF1, GNPDA2, LPP, CBX5, PACC1, EIF1AY, SRGN, INCENP, MITD1, PLEKHA7, HNRNPC, SCRN2, SYNGR2, RECK, DCK, STRADB, TK1, ITGB3, RAB4B, UBASH3A, GPN1, SLC26A2, FCHO1, NEU3, RAC2, ABTB3, EXOC8, YWHAG, ARHGAP30, TPM3, BRK1, YWHAQ, PRKCI, ZC3HAV1, GYPC, RASA3, SLAMF6, ABHD14B, ICAM3, RASA2, LGALS1, RAC1, CD46, STRADA, MTHFR, SLC1A4, COMMD10, EHBP1L1, SIRPG, GIMAP6, CD226, CYBRD1, BANF1, ATP11C, ZAP70, DOK1, ARHGAP17, SLC12A6, MYO1C, PLCB3, SOS1, EHD1, MPP1, PPP2R5A, SLC39A14, UGDH, NSF, PDCD6, KIRREL1, LAMTOR1, PIK3CB, GRK5, MARCKSL1, CCNY, CD2, SMS, RAB11A, FLNB, SMARCA5, CORO1C, STX8, SLCO3A1, CYLD, CTH, JAK3, PTPRCAP, SH2D1A, GPC1, BST2, CABLES2, SLK, PDPK1, DEF6, VAT1, ANXA2, SLC26A6, RAB1B, LSAMP, DOCK11, MPP2, LANCL2, PGPEP1, SLC16A10, CD247, DIP2B, YBX1, NAB2, WASF1, PPP2R5C, PTPN6, PRKACB, HLA-B, ATP7A, UTRN, FLVCR1, GABARAPL2, EPHA3, DDAH2, IL17RA, PDZD11, CORO1A, RPS6KB2, CSNK1G1, MOB3A, CHMP5, SRI, S100A10, TM9SF4, ARF4, RAB22A, FTL, ARAF, CD58, NAPG, TBC1D10A, TRAF7, SLC7A6, KIF14, ASAH1, CHST11, TLN2, CSNK1G2, SUB1, RAB28, NHERF2, PARVG, IL10RB, KIF20B, PDXK, ITK, RAP1A, RPS2, PSPH, PLCB1, ATP6V1G1, UBASH3B, RPL17, UBE2L3, IL16, ATP11A, GMFG, VAMP7, SPC25, LAT, DHRS7, GPA33, TRMT2B, ANXA7, COPS7B, TBK1, EFR3A, PAXX, PRKCQ, EXOC4, SLC5A3, H4C1, RAB21, HMGA1, VANGL1, STX12, ARPC5L, ARRDC1, SIK3, SLC2A1, P2RY8, VPS4A, MYL6, GLIPR1, RAB10, EPB41L2, AEBP1, CXADR, TM9SF2, SLC12A7, IL1RAP, LLGL1, SCYL3, IGSF8, EXOC5, RASAL3, SLC12A2, GNG10, CXCR4, TOP2B, ATP6V0D1, TPT1, MYO1G, CD38, SH3BGRL, PIK3CD, ZFAND2B, JAM3, DENND6A, PRKCD, DCUN1D3, RHOA, CAPZB, NTMT1, PALD1, CBLB, CAPN5, MDP1, PRKD2, CD47, SRC, NMRAL1, CD69, OAS2, GAS7, RAB1A, SLC16A7, PEA15, YWHAB, GNB4, CMIP, SPN, PLEKHA1, CSNK2A2, RANGRF, SLC38A1, RAB23, RPL7L1, FAS, TANC1, BIRC5, LRCH1, RIPOR1, SLC43A1, CDC37, NEDD4, VTA1, CSK, BCAT1, TRAPPC12, SLC29A2, POLR2J, YKT6, C16orf54, RAB5B, JOSD1, ROCK1, PTP4A2, SLC38A5, CTNNA2, PTGER4, PGRMC2, GNG2, C1orf198, HLA-C, QTRT2, PPP1CC, ANXA4, CNNM4, LMAN2L, VIPAS39, PIP4K2C, SLC38A2, ELMO2, DENR, STK24, BDH2, MSN, H3C15, PI4K2A, SLC5A6, CC2D1B, SMAD2, SLC19A1, SAC3D1, MVB12B, RALY, ADAM10, PRXL2A, PLEKHO2, ILK, ITGB1, TNFRSF10B, CRK, TPM4, RAB11B, PLK1, ANTXR1, CSNK2B, AURKB, PIN1, DLG1, ROMO1, APRT, TRMT112, GRK6, MPP7, STK38L, ELP4, DST, PRKAG1, CARMIL2, PCBD1, H1-10, TRAF5, ARVCF, H2AC21, SHISA2, COMMD7, MYO1D, BLVRA, DGKA, SNX17, SNAP23, RAB6A, CD82, ELMO1, ATRN, NAPA, ACTR2, NIFK, AP3B2, UGP2, LCP2, PELI2, CD5, LZIC, HP1BP3, EIF1, PPP3R1, STX4, PTPRS, PTPRC, ABHD17B, VPS36, CCM2, PIP5K1C, ULK1, TBC1D10C, PPFIBP1, LCK, TSPAN9, SNRPE, ATP2B4, SLC44A1, KIF20A, VPS25, PHACTR4, CHMP4A, PPP2R5E, IST1, DEPDC1B, DGKZ, FLOT1, GSTM1, DAAM1, PLCD1, ITGB7, TOP2A, PLCG2, SERINC5, ADISSP, GFUS, ACTN4, BST1, EEF1D, TAOK3, TSPAN33, AIDA, TUBA1A, VCL, SYK, CDC50A, PSD4, SPAG1, CNNM3, ADCY7, SLC16A13, CD3D, KLRG2, RHOG, LIMS1, MOB1A, DAG1, STK26, HEXB, COMMD1, AP2S1, SLC16A3, CYTH1, SYPL1, AHCYL1, CD81, ARL4C, NF2, RDX, TMEM237, PIK3R1, ATP11B, STXBP3, SLC3A2, SFT2D1, TAOK1, CD6, STK39, RNF130, ZDHHC20, ARPC3, MPZL1, ANKRD50, RAB33A, GAMT, EXOC7, TNIK, SELPLG, RBX1, RPS6KA3, CNN2, TRA2B, CD55, ANXA11, ACTR3, FHL1, VPS28, BLOC1S6, PIP4K2A, HYCC1, CD59, SLC6A6, TIPE1, TTYH3, THY1, ITGB1BP1, DNAJB2, MTMR12, BRIX1, ANLN, NOTCH2, HHIP, DCPH1, CCDC25, PLEKHF2, RRAS2, SLIT1, EZR, CDC42, PALLD, CAPZA1, DBNL, KHNYN, RAB2B, MTHFS, FMNL1, ACP1, TTC9C, MCM10

Column: EMBJ-40-e105492-s005.xlsx-Query_nearest_neighbour_pred-Unnamed_11
Caption: to the HIV cluster. We constructed a nearest neighbour predictor tool as above (Table **EV2**)  Table EV2  Click here for additional data file
Genes (863): HNRNPC, ZNRF2, COQ5, UBTD2, KIF23, VIPAS39, MEAK7, PTPRA, SLCO3A1, RSPRY1, RASA3, TMED9, NME7, CD3G, PLCG1, ENPP1, SLC5A6, CYSTM1, EXOC4, IL10RB, TM9SF4, TYK2, LLGL1, LRP8, EHD4, RAP1A, TUBB8, NAA40, KIF20A, RAB37, NOTCH2, ABI1, TSPAN5, MITD1, DGUOK, ALCAM, CD4, CD38, GNAQ, EXOC1, MTHFS, BTN3A2, IST1, EXOC5, GPA33, SLC26A6, CD247, AURKB, ACSL4, MOB1A, RSU1, ICAM3, HLA-B, SLC19A1, KIF14, STK39, LRRC57, HYCC1, EXOC8, SUB1, GNAI3, CHMP1A, SERINC1, ROCK1, CSNK2B, ARPC5, VANGL1, CBLB, ATP6V1D, DDAH2, BCR, SLA2, USP12, APBB1IP, FABP5, SLC39A10, FLOT1, ISG15, DCTD, IGSF8, CYTH1, SLC30A7, RGS19, CSNK1G3, ITGA5, FGFBP3, EPDR1, SNX17, KIRREL2, TUBA1A, TAOK1, CNN2, BIRC5, KCTD13, EFR3A, H2AC21, NAPA, SLC44A2, TNIK, CD82, TOP2B, FYB1, RAP1B, ANXA11, RAB2A, LRRC1, FTH1, SNAPIN, PTPRK, CAPZA1, HS2ST1, PRKCB, RAP1GAP, MAP2K2, SKAP1, CBL, RAB43, RACGAP1, AKT1, FBXL20, CDC42, TLNRD1, HLA-A, SLC16A7, DAGLB, PTK7, RDX, ATP11C, YWHAZ, EPHB2, RPS6, MGRN1, VLDLR, ELOC, ZDHHC5, HEBP2, GCSAM, RAB21, ACTG1, BRIX1, EEF1D, SLC12A7, RPLP2, PAG1, ARAF, PLS1, ACTC1, UBTD1, LRRC8C, ELMO1, PIP4K2B, LRCH1, SLC38A2, CD226, ARL3, DERL1, ABCC1, ZAP70, RAB18, RABGGTB, DLG1, PPFIBP1, GNA13, CYRIB, PCOLCE2, IGSF3, SCAMP2, QTRT1, MYL4, OAS2, RPL3, UBASH3B, SH3GLB2, H1-5, ARL2, C2CD5, TSPAN7, CORO1A, SLC9A6, TSPAN9, RAB5B, PKN2, NPTN, EXOC6, LAIR1, ARHGAP17, PTPRC, SLC11A2, EXOC3, JAM3, BAZ1B, RPS8, LCK, RPL30, EFNB1, CRKL, C16orf54, PPAT, C10orf88, WASF3, MECP2, RPS27A, GPSM3, PCBP2, TPM3, NIBAN1, ARHGAP31, HP1BP3, INSR, URM1, PDCD6, GAS2, ABHD17B, PSMB2, LIMS1, SLC29A1, ARVCF, RSL1D1, TBC1D10A, FAM234A, HECTD4, CAB39, ECE1, SLC16A10, PPIL1, VPS37B, TNFAIP8, FLOT2, CARMIL2, RASA2, ATP8A1, CIB1, CLTC, OSTF1, EXOC2, VTI1A, ULK1, GRK6, SDCBP, CTNNB1, COMMD1, WDR81, H1-0, PTPRCAP, SLIT1, EPHA3, CMTM6, PTGER4, CHMP4B, ATP2B4, KIRREL1, BLVRB, ARF5, TOP2A, GIMAP5, QTRT2, APH1A, RPL17, HEBP1, LMBRD2, MYO1D, BAG2, CLTA, S100A10, PIK3C2B, RAB1B, VAMP5, SELL, PLCG2, MDP1, CIAO2B, ARHGDIA, MVB12A, RHEB, RPL23, PMVK, CORO1C, STK38L, EHBP1L1, PRKCD, UGP2, BIN1, ATP7A, CNPY3, PELI2, SLC4A7, DOK2, TMEM138, TMC8, CDCA8, SORT1, RPL14, RAP2B, PLCB3, SLC39A14, ITK, MPP7, PLK1, PPP2R5E, LRRC8A, CEP55, ABCC4, TBCA, PRDX5, PLEK, BPNT2, DSG2, ITGA4, RPL27, SYNE2, MYL6B, ARF6, CASK, CAPZA2, PLSCR1, RNF130, SLC4A2, GRB2, LGALS1, NOTCH1, SV2A, ACTN4, SPN, ACTR1B, VPS25, PRKAA1, PANX1, IL1RAP, KYAT3, CXCR4, BMPR1A, TRAPPC3, NF2, B2M, RAB5A, GTF3C4, MYL6, ATP1A3, LRRFIP2, PARVG, JAG2, MGMT, RECK, AKT3, SCARB1, PLCB1, BDH2, UBE2N, YWHAG, PSMG4, ILDR2, GAS7, ARRDC1, GID8, SCAMP3, AIDA, GNAI2, STK26, ARL15, GRK5, ALKBH7, CIT, RPE, RFK, TMEM26, KCTD10, EXOC7, ARL13B, ATP11B, PRC1, YWHAH, DOCK7, VAT1, CD3D, P2RY8, BTN2A1, BANF1, DCTN3, VAV2, RAB10, EPB41L2, EPB41, TTC9C, STX4, TXN, RAB27A, SLC16A3, SNAP23, VAMP3, NCKAP1L, GRAP, PTPRS, TSG101, IQGAP2, HINT1, ABRACL, CD99L2, MVB12B, CPNE3, FLNB, IFNAR2, RRAS2, IQGAP1, TBC1D10C, TSPAN2, PLPP1, NHERF1, PIP5K1A, VASP, PRKD2, PI4KA, FLVCR1, RAB33A, TRAF2, ACTBL2, CHMP5, CD53, DOCK11, FMNL1, SNTB2, SHISA2, GLTP, TNFRSF10B, POLR2H, MAP4K4, VTA1, COTL1, ATP6V0A1, AAK1, RPL5, SLC30A1, FAHD2A, CAPZB, FIBP, SHCBP1, RALBP1, DNAJC5, TIPE1, TFRC, CRK, KIF4A, SPTBN1, FMNL2, RPL23A, COMMD4, MYO1C, LNPEP, SUMO1, SLC3A2, RPS6KA1, WDR48, ANXA4, EMB, VAV1, CSK, EZR, RAB11A, SLC7A1, AEBP1, RFTN1, NSF, KIAA0040, CRACR2A, SNRPD3, THEMIS, GSTM2, PSEN1, UBE2F, CAMKV, SH3GL1, SLC20A2, ISOC1, DIAPH3, HEXB, GOLGA7, TM9SF2, KCTD9, SLC12A2, STX16, SLC38A5, RASSF2, RAB11B, KRAS, NCK2, PACSIN3, PLXNA1, CD1D, CD69, DOCK10, SBF1, YWHAE, SH3BGRL, M6PR, RAB14, MPZL1, PLSCR3, GNAS, OSCP1, NEO1, VAMP7, STXBP3, SYPL1, CD7, RASAL3, ABR, DOK1, SLC7A6, RAB5C, ELOB, ATRN, CYBRD1, GNB2, SLC1A5, SELPLG, SLC1A3, ACTR10, COPS8, RHOF, SLC43A1, ADAM10, DIP2B, ATP6V0D1, NAPG, COMMD9, TATDN3, PECAM1, SCARB2, PLEKHO2, ITGB1, UBE2V2, RPL18, DNASE1L1, SERINC5, CXADR, RIMOC1, AP2A2, ARF1, TSPAN15, ICAM1, PRKACB, EXOC6B, SH3GL2, RIPOR1, SCAMP4, RAB8B, TK1, NCS1, RAB2B, CYFIP2, CD48, ABI3, CADM1, MPP1, NEU3, MYO1G, CENPV, TMEM237, CD59, SLC29A2, LAT, FBXL15, DYNLRB1, PURA, STX10, CFL1, DAAM1, DENR, ATG4B, SRGN, PEF1, SPNS1, SIT1, MOV10, PIK3R2, CLIC1, GSTK1, TSN, DOCK9, ICAM2, PTP4A2, CD151, PRKCQ, EHD1, FYN, CC2D1A, MBLAC2, SLAMF6, ACP1, STRADA, MIF, RAP2C, MYO1B, SLC19A2, ANKRD50, PI4K2B, SRI, ANXA6, RHOG, VAV3, GALNT2, CD28, STK24, STXBP2, RHOH, NCOR2, RPS2, CUTA, FCGRT, SERPINB8, CADM4, CDCA3, GRK3, STOM, ARHGAP9, DGKA, TSPAN33, NHERF2, ATP2B1, SMS, ITGB3, SLC5A3, COMMD10, RAB7A, GABARAPL2, TBC1D10B, PIP5K1C, SLC44A1, NIT1, SYNGR2, SNRPD1, LAMP2, ACTN1, ERVH48-1, PPP1CA, TMED3, HDDC2, EVI2B, GNG10, GLIPR2, CD1B, VAMP2, PPP2R5C, NCKAP1, SLC35F2, CD2, ATP1B1, SLC39A6, JAK1, PTPRF, THY1, RALA, HVCN1, ARHGAP1, PRKAB1, DNM2, NDRG1, CD99, RAC1, TRAF5, ANO6, ABTB2, CDK1, SIRPG, PSD4, GNB4, MAPK9, MACROH2A1, CSTB, ITGA6, SRC, STXBP1, CTH, TLN2, GNA15, DUSP3, PACSIN2, STX11, HYPK, SLC1A4, STX12, MYADM, FERMT3, PTPN6, VPS28, HLA-C, BLK, PSAP, PLEKHF2, CLIC4, RRAS, PPIL3, FAS, CRYL1, RPS23, TESC, RAB44, RASGRP1, ENPP4, CACYBP, FERMT2, RAB8A, STK38, BSG, GNG2, NDRG3, NCSTN, ENDOD1, SH3KBP1, NMRAL1, CD63, UBE2L3, AKT2, RP2, IL17RA, TSPAN14, CSNK1G1, RAB35, TTYH3, IFIT1, SLC23A2, UBE2V1, BTN3A3, ABI2, NRAS, ARL1, ZDHHC20, SPPL2A, SLC2A1, RAB4B, ATP6V0A2, OTULIN, CD2AP, TNFAIP3, RAC2, GYPC, DEF6, CD81, STX6, SH2D1A, SLC35E1, CD55, YES1, NT5E, TMEM106B, TUBA4A, VKORC1, SIRT5, CNNM4, RPS6KA5, SFT2D2, HIF1AN, UBASH3A, CHMP4A, CD5, ITGAV, MAPK3, CD3E, ATP1B3, ANXA2, DSTN, ATP1A1, YKT6, TANC1, PI4K2A, ABTB3, SRGAP2, RELL1, SFT2D1, LAMTOR1, PPP1R16B, RANGRF, MFGE8, PDCD10, PSMA5, CAMK2D, NIFK, GNB1, ZC3HAV1, GNPDA2, PITPNA, CAPN5, EPB41L5, VPS4A, DNPH1, TBC1D24, SOD1, HYCC2, ATP13A3, UBXN6, RAB22A, DAG1, CD1C, RHOA, YWHAQ, RAP2A, PIK3R1, SLC16A1, CSRP1, PLEKHO1, RAB1A, BRK1, SNAP29, SNF8, RPL24, ARPC4, TRAT1, GNAZ, SNRPF, PDCD6IP, SNRPE, SLC9A1, BROX, TAOK3, LYPLA1, ATP6V1F, CD47, H1-2, PRKAG1, MTMR1, PPM1B, PIP4K2A, ADAM15, NAXD, EIF1, YWHAB, ARPC2, TXNIP, KCNAB2, CDC37, PLCL2, CTSG, RAB6A, CYFIP1, ATP6AP1, ERBIN, ATP11A, PPCS, ADCY7, RAB23, HSBP1, NEDD8, RPL7, CTNNA1, WASF2, MPP2, SF3B5, CNP, H4C1, ATP2C1, DOCK2, HHIP, TRAPPC1, MBP, ARL2BP, PPP1CB, VCL, SNRPB, CD9, SLC7A5, CCNY, SYK, SVIP, H1-10
